Paper: PMC3261196
Source: Rummagene, which extracts columns of genes from supplementary tables. Genes are given as human symbols even where the study used another organism, and not in the table's order.

Column: pone.0030430.pdf-1-Target_mRNA
Genes (5): CCR7, CD209, GAPDH, HPRT1, ITGAE
